Gene lists read by software from the paper's tables and supplementary files (Rummagene). Names were converted to human gene symbols, whatever the organism studied; row order is not kept.

Genes (6): SP6 LAMP1 VPS33A AP3D1 AP3B1 WDTC1
Column: fped-10-914243.nxml--Unnamed_0
Caption: a set of eight heterozygous variants in six genes in the proband were identified (**Table 1**)  Eight heterozygous variants in six genes identified by whole-exome sequencing (WES) in the probandWDTC1LAMP1SP6AP3D1AP3B1VPS33A

Paper: PMC9343695
